Paper: PMC10525530
Source: Rummagene, which extracts columns of genes from supplementary tables. Genes are given as human symbols even where the study used another organism, and not in the table's order.

Column: antioxidants-12-01690.nxml--S_cerevisiae
Caption: **Table 6**  Potential relevance of proteins in the MCODE cluster and the common protein to all phenomena, to longevity and/or agingEXO1HSP104MEC1MRE11RAD27RAD50RAD51RAD52RAD55RAD9SGS1YKU70
Genes (6): MRE11 OGG1 RAD50 RAD51 RAD52 XRCC6
